Source: Rummagene, which extracts columns of genes from supplementary tables. Genes are given as human symbols even where the study used another organism, and not in the table's order.

Genes (1524): AK1, MAP3K7CL, PHGDH, KCNB1, SHISAL1, ALLC, RIN2, CHRNA9, BMPER, MAN1C1, MTMR7, ZNF664, BMPR1B, NKX2-8, MRPS25, PIK3C2B, CCDC12, SPACA1, EXOC3L1, QTGAL, BNC1, PER2, FGFR1OP2, ESYT2, AGPAT4, HPCAL4, ARMC9, PRRX2, RIPOR2, GALNT5, RDH5, SGK3, WSB2, LDLRAP1, HEY2, DDA1, KLF12, AQP5, SFSWAP, MRC2, FRMD3, MMS19, ATP9A, RAPGEF1, TUBB, TNS4, ELMO1, LTBP2, FAM107B, CAV1, CAPN12, PDGFRA, GRK5, PSTPIP1, PEX14, DOCK2, PRKCA, ATP8A2, OR5AS1, CAPN13, SMIM14, ADAMTS17, PINX1, CNN3, HKDC1, BAIAP2L1, CD9, CHRNA4, KCNA1, PSORS1C1, MARK4, NXN, SRARP, ATG14, SFXN3, SFN, SPOCD1, MASP1, SSH1, EEF2K, BBOX1, C1orf21, PABPC1L, OR6Y1, COL17A1, PLCD1, KCNS3, SEMA4C, COL7A1, ANXA1, GALNT10, TEX26, NAV2, DAPK2, HLA-DPA1, AHNAK2, SPATS1, COL15A1, CELSR1, CDC42EP4, BICDL1, ANKH, GALNT3, STOML1, KRTAP2-4, SNAP47, VOPP1, OBP2B, MR1, PAPLN, PSG6, CEACAM4, CSF2, RAI1, CDC42BPB, F11R, FLRT2, CYRIA, VWA7, TTC19, DYNLL2, LRP2, RRM2B, TRIM44, ACSS3, ICAM5, MAPK4, NFKBIE, ACVR2B, GNAI1, DAND5, TMEM190, SLC39A2, MGAT5, NOD2, NPS, CFAP45, MED13L, EHD4, GCLC, UQCC4, E4F1, SBSPON, LAMA5, ACTN3, XKR6, SNTB1, SHROOM3, RASAL2, STK24, MYO1D, MCC, TNFAIP3, KAT6B, LRP5, SLC2A1, NINJ1, USP40, CCND1, SMAD3, IL23A, MICAL2, CHN2, IL7R, SORCS2, USP19, LIMK1, JAK1, CCDC51, CACNG3, KSR1, BCL10, C11orf91, SLC4A2, TAP1, ATG9B, IGFBP4, FSCN1, OR10G4, SRRD, MTR, COL21A1, CREB3L1, SIRT5, RAB15, ARHGAP45, CHDH, DYNC1H1, KCP, FABP3, PRORP, HSD17B12, FCSK, TACSTD2, WIPI1, SIK3, ELL, GCHFR, TTC9B, IL3, KCNIP3, ATP10A, GTF3C1, EFNA3, GNPDA1, SELPLG, CENATAC, TRPM8, SYNDIG1L, SFXN5, CSF1R, ALKAL1, ABHD16A, SHB, FAT2, MTHFD2L, PAPPA, SH3RF3, FBN1, ERLIN2, SENP5, RPN1, NEURL3, RAC2, SRGAP1, PPTC7, LY6G6C, TLR5, EPHA2, FAM184A, CPQ, TMEM131, TAFA2, WDR82, AFG1L, CLTC, VEZT, PTTG1, OR6C4, SUGCT, SPATA46, RASAL1, ZBTB47, TRIM27, IQGAP1, PRIMA1, EHF, DIP2C, ELOVL5, CERS6, ITGB2, LIPC, ARHGAP31, CGN, SLC16A12, SBK1, AMBRA1, IL11RA, FAM24A, GABBR2, FOXN1, KLHL26, OXSR1, IQGAP2, CIMIP1, DVL1, ADAMTS8, KRT85, LDLRAD3, GNPTAB, MAGI2, DUSP28, RSAD2, CD300LB, LIF, MIER2, MUC21, EIF3M, PARP12, LBH, SNTG2, KLF16, LENG8, PIK3CD, DDAH2, TENM2, ARHGEF3, DPF3, B2M, STN1, KIF4B, NOL10, EFNA5, FPR1, FRMD1, TMEM132C, PER1, GRAMD1B, RASSF3, CRTAM, TSGA10IP, FTO, SLIT3, EVPL, HCRTR1, DHRS7, LILRA4, CALCOCO2, SHANK2, GRIP1, EXT1, CLEC3B, BMERB1, ODAM, MEX3C, SYNJ2, CCDC83, COX10, DNER, SLC12A8, CUEDC1, PTPRE, MAP3K6, NPFFR1, PLXND1, MAL2, OR6P1, MAP7D1, LDLR, ADGRF4, AMFR, GOLGA7B, PHLDA3, ANKS6, ATL3, FMNL1, MOB3B, LGR4, TIMM44, ZNF598, RAB7A, FMN1, PLEKHG7, DCLK1, EHBP1L1, SPTA1, RALB, VSTM4, LAMC1, ZNF236, THEM4, HLCS, NPLOC4, C3, ELK3, IGF2R, ATXN7L1, PDLIM1, MED20, SLC35F2, SETD2, SCRT2, MREG, PEX6, CALHM3, PERP, TK2, PRR15L, RBKS, TMOD3, N4BP3, CDH16, CPNE9, STX12, SEMA3E, IL18, UBE2F, WNT7A, FADS6, SUSD4, CAMTA1, PRR7, RASSF10, SRPK1, COQ8A, ABI3BP, VAV3, PLXNB2, EDEM1, SIAE, FAM20C, RNF115, ASB1, NOP58, XRRA1, STARD3NL, ABCA8, RAB11FIP5, SF3B3, TMEM212, MDFI, RPH3AL, RNF169, DPY19L1, FAM120B, LDLRAD2, FUCA1, DNASE1L2, CHST10, NCAPH, ZNRF2, STK17B, HAL, SLC38A12, CYP4F3, SH3TC1, PIP4K2A, GDF10, BMP7, GMPR, G6PC1, TMEM120A, RIMS3, TFF3, FSD1, UTP25, TNXB, NDST4, CLMP, ESPN, EPHA4, KRTAP1-5, MMP7, SETX, BBS12, IL23R, ZCCHC24, MIPEP, NDP, SAP30BP, CMIP, AHRR, AMOTL1, CFAP20DC, MAML2, SLC5A11, CORO2B, NINJ2, CLDN1, MFAP4, PGM5, MAP3K1, ANO4, FAM117A, ALS2CL, LASP1, DRAXIN, NMU, CORO1C, HTR5A, FHOD1, NFE2L3, POLR1E, MYO16, SYT7, ALK, CHRNA6, NEURL1B, LGALS2, ARHGAP18, TRAM2, TMCO4, ERC2, ARHGAP19, CCNJL, CIT, NPC2, EXTL1, ZDHHC1, ZNF589, ANKRD46, GAL3ST2, IL31RA, B4GALNT3, EMP1, SLC4A9, ANKS1A, PLA2G2E, CARD18, IL12RB2, SPMIP2, PTPN14, ADAMTS16, SSUH2, SERPINB1, DCUN1D3, UST, PARP14, ZNF862, AKAP10, ARHGAP22, SCTR, TYK2, DNASE1L3, CHST13, OR8D2, SLC9A9, UBR4, ATAD2, TNFRSF8, PLEKHG3, ANKRD55, B9D1, CAMP, LYZL4, SBF2, OR1J4, PRICKLE1, KIAA1217, LY9, PLCD3, DOCK10, PKD1L1, VTI1A, TMPRSS6, INPP5A, PCARE, HECW2, GLIPR1L2, ANKRD10, GNG2, CDR2, CATSPER4, OR1G1, SNX27, BICDL2, NUMBL, GRB14, TMEM132B, ELP3, SCNN1A, ST14, ANO2, CNTNAP1, PRTG, MEGF9, JAZF1, ZC3H4, ZIK1, ITGB5, MCF2L2, HS3ST2, MT2A, EEFSEC, STX11, RAB8B, LOXL1, TGFBR3, RASGEF1B, MTCL3, COL8A2, PFKFB4, NFIL3, DUSP14, ZBTB7A, NPR3, GPC6, BHLHE41, ANGPTL6, TMEM39B, CYSTM1, PMF1, ZDHHC18, SYTL3, PITHD1, SLC34A2, SPRED2, SORL1, FER1L6, NGFR, ZBTB7C, DNAJC5B, RNASE7, FITM2, PDXK, COBL, CST9, BCAR3, PFN4, TRERF1, CCDC85A, LCN10, ADCY9, HLA-DMB, MYBPH, LPA, MOB3A, ZNF395, APOL6, FNDC1, SLC44A4, SDC3, GRIK3, TBC1D8, CUL9, TRHDE, CABCOCO1, TNFAIP2, AQP6, EGFR, CNTNAP5, SLC19A2, USH2A, ADAP1, GNG12, CCNH, EVC, OR6B3, ZCCHC14, VWA5B1, FBXL22, NIBAN1, TMEM94, MAS1L, ZNF319, HSD17B8, PGK2, MB21D2, LLGL1, CNIH3, TFR2, CLEC16A, MPP7, CHRNE, SKI, LONRF2, FHL2, CCL22, STXBP4, HLA-DOB, NUP210, KIAA2013, RIBC2, C2orf81, TREM1, BCL2L13, ARMC2, SLC35E4, S100A3, CALCB, NRG1, FIG4, IGSF9B, ADGRL3, IL17RD, TACC3, PITPNM2, DENND2D, PDILT, NSMCE2, CDH13, SDK2, TMCC3, BHLHE40, SLC9A1, LAPTM4B, POLK, KIDINS220, PLXNA2, PPM1H, DUS1L, KIF26A, ZNF648, MMP9, CCDC88C, MYBPHL, LRIG1, TRPM4, PLEKHG1, DUSP22, KCNJ2, TBCD, GPRC5A, KRT15, TGM1, CRABP2, ENPP6, LIPH, CD1C, RCBTB2, IMMP2L, MACF1, TNC, PKNOX2, OTOF, TRIM29, LPCAT3, SLC41A1, PRR5-ARHGAP8, WFDC3, STX18, AIP, PARP4, OSBP2, ADM, RFFL, SORCS3, LRP4, CSMD2, AXIN2, MEDAG, ALOX5, CYRIB, CPLX1, RBFOX3, ZBTB7B, ABTB3, TAF1B, KCTD2, NKD2, MACROD1, LPAR5, MTA1, ARF6, GARIN2, EDN2, ZNF366, DAPP1, HK2, ZNF827, MTHFD1L, BRF1, KCNG1, CRYL1, MPG, ANAPC7, FFAR2, RGS16, ITGB3, DLEU7, TGFB1, SFTPD, ZNF337, TNS3, HTRA1, LGALS1, FHIP1A, S100A2, LIMD1, PRDM1, SULT2B1, EEPD1, ANKRD22, FARP1, TG, ADAM19, TMIGD1, LRMDA, TNFRSF11B, TMEM127, GALNT7, VIPR2, KCNA4, CPNE5, SGK1, LZTS2, ITPR3, SLMAP, BTBD19, TIAM1, HRH1, ZC3H12D, NRIP3, CDC6, SERPINB3, COL18A1, FOS, DUSP5, CDKN1B, SPATA20, HLA-DPB1, PAQR7, BET1, FCRLB, SEPTIN9, GRIK4, TCF7L1, PPP2R1A, DHRS3, KCTD19, TFAP2D, PRSS50, CAPG, PHKG2, FCER1G, RPS6KL1, GYG1, CDKAL1, PDS5B, SORBS2, ARPC1B, IGF1R, CHRM3, MST1R, SEL1L3, UBE2QL1, KLF3, KLHL3, ITGA7, OR4A15, SBNO2, TMEM92, KATNIP, DENND2A, FGD6, CHD1L, AGR2, GCNT3, MEGF6, B3GALT1, TBL1XR1, SGPP2, EPHB3, R3HCC1L, CHRNB4, SYNPO, ITIH2, TMC8, TPCN2, ANKRD28, BCL7C, TWF2, ZFP36L1, PEBP4, CGB5, ACSBG1, IDO1, ARRDC2, PEA15, GUCA2B, SRSF3, PSD2, GALM, TRIP4, MYEOV, NR1H2, TSC22D2, PHLDA2, CHCHD6, ZFYVE21, APOL5, PFKP, OR8K3, GGA2, STON2, STARD5, ELOVL2, ADARB2, MAPRE3, H2AC11, TAB2, SLC15A4, MTHFD1, GLCE, ARL6IP5, TSPAN18, NPL, DOCK1, CSMD1, ETV6, PMVK, CPED1, NT5DC3, MAPK13, ZHX2, ITGBL1, GIGYF1, LEKR1, CX3CL1, FMN2, BMPR1A, ARG2, KCNN4, CDYL, TM9SF3, BMP1, GXYLT2, THSD4, DNAH6, A4GNT, DOCK3, YTHDC2, MTA2, MED1, SERINC5, TTC39A, GAS7, GALNTL6, MROH6, PRICKLE2, HEG1, UNC5B, FRMD8, VAC14, DEFB135, CBLB, ADGRA1, CCL1, SPIDR, SLC43A2, SLC38A9, NT5E, SMCHD1, SCOC, MAB21L4, STMN1, LRP11, PLXNC1, CHI3L1, CLNK, GRID1, ARNT2, ST6GALNAC5, CDH6, ZNRF1, MALL, CALHM1, PAG1, KIF7, COLGALT2, STK17A, RFTN1, OR8U8, RAET1E, UCN, TNFAIP8, OTOL1, TM4SF1, PSG9, ULK1, ADCY7, RIN1, ODAPH, UNC5C, LNX2, UBXN10, PARVA, NKAIN2, SLC12A2, TRPS1, UBE2O, RAB11FIP4, PDE7B, ACKR3, KLHL30, GJA4, FRMD4A, USP35, SPTBN1, COA1, SUFU, ZC3H12A, GRAMD4, TBC1D2, HSPA12A, SLC35D4, FANK1, RAMP1, R3HDM2, NOD1, GPR142, SCHIP1, STK32B, CDC42EP5, IGFL4, IPO13, FAF1, FAM110D, BPIFB1, RNASE11, TEDC1, ASCC1, AOAH, HDLBP, PPP2R2C, CAPN2, TIE1, TMEM43, DISP1, GIPC3, ARAP1, WDR49, PHRF1, R3HDM4, ADAM10, RORA, ORMDL3, HECW1, TTLL7, TMT1A, IFIT1, POM121L12, GADD45A, ITGAX, IGFBP6, ZSWIM1, KANK3, DNAAF9, COL23A1, XKR4, SLC25A42, MRPL44, TTYH3, FRY, ATPSCKMT, SLC25A22, EFCAB8, GNA14, VXN, COL4A2, FBXL18, PBX1, RASGEF1C, SLPI, ACER3, TRAK2, DUOXA2, PFDN1, MNT, MLLT11, JCAD, RAPGEFL1, SIRPA, CRIM1, PLEKHH3, BIK, CNKSR3, LCN2, UNC5CL, IRAK2, MYL11, SPRYD3, NADK, FGD4, TEX29, LHFPL2, SPRED3, MICALL2, TANGO6, RNF11, BCAT1, PDGFRL, PTTG1IP, SHF, TFAP2E, MYO10, KLF7, MLEC, PRSS37, SLC4A11, GPT, KCNT2, HIVEP2, EPS15, MYOM2, RAB40C, ITPR2, ZBTB25, MYO1G, EGR3, ZFHX3, RINL, SPC24, RGMB, CTSS, TOLLIP, LIMS1, KIAA0319L, MAML3, FCRLA, ITPKB, PER3, SH3BP4, TNFRSF9, PPP1R15A, MAB21L3, MLLT1, ZFTA, SLC11A1, PLEKHG4B, LPIN1, TTC7B, ECE1, IGFBP7, TXN2, ADAMTSL3, DAAM1, TNRC6A, EVA1A, BRINP2, TMPRSS11F, FOXK1, FER1L5, BCL3, TAGLN2, BEAN1, ITGAE, FBXL16, NPEPPS, EFCAB12, STEAP4, KCMF1, PRKCE, SYNGR2, NR0B2, SHCBP1L, MLXIP, FXYD2, KCTD16, HMGA2, CAPN15, CMYA5, EP400, HEXA, DERA, TBC1D4, HCRTR2, VAMP5, CACNA2D1, TRIB1, MCMBP, SULT1C4, NAV1, BLOC1S1, COL9A1, TRIM35, NEDD9, VPS37B, RUFY1, POMT2, MARCHF4, RUNX1, CTDSPL2, SLC2A3, SYT8, CD38, NAA25, CDX1, TRPV2, FNIP2, DPYSL5, MAPKAPK3, NAB2, SH3RF1, SLC41A2, DCP1A, DAGLA, ABTB2, REG1B, STIM1, TNFRSF1A, EGF, MAP2K6, XDH, CGNL1, SND1, RNF145, GFAP, RCAN3, GFRA3, NATD1, ADAMTS5, VWA2, WSCD2, RNF149, SPTBN5, STING1, CCDC40, PRKCH, SORBS3, TM4SF4, DRC10, ABCA4, CYP4F12, SH3RF2, ENDOD1, IKZF4, SGMS1, ERI3, SH2B3, NFIX, HS3ST3B1, YOD1, CYP39A1, ALAD, ATP6V0C, NMT1, LIME1, ZC3H3, ACOT7, DEPTOR, LSP1, LGALSL, TRIM8, CHRM4, UVRAG, GADL1, B3GNT7, PDCD1LG2, MAST3, OVCH2, GMDS, ACSS1, SCARB2, PADI4, DENND1C, CHD4, ARHGEF10, NOX3, SH3BP2, NFIB, PLK3, THSD7B, FYCO1, FAT1, DUSP1, COL26A1, GABRR2, CORO7, OR10S1, ARHGAP32, PIGL, ACAP3, ABCB8, SLC1A7, COG3, CDON, C20orf141, DCSTAMP, SEMA6B, SPSB1, PARD3, FAM193A, ANKRD11, EBI3, CXXC5, MTCH2, ITGB7, MUC2, OSBPL10, CRB2, ZNRF3, HS6ST1, NR2F1, DPP4, GTF2B, NHERF1, ETS1, SEMA5A, CHST11, TLR6, FAM20A, MT1F, ATP11B, FMNL2, ABHD3, PDZK1IP1, IL16, FSTL3, STAT5A, SLC2A9, ZNF581, MED16, S100A16, THRSP, KRT6A, ADAM32, EPHX2, CTCF, PHLDB3, TIMP2, C14orf132, CHST3, EMX1, GNAQ, BLK, PSD3, DLG2, FOSL2, MAMDC2, POU2F3, PPP3CC, CPNE4, RIPK4, DSCAM, IRF2, IFIT2, RASD2, HBEGF, CALML6, DNAAF5, ETS2, PPCDC, LAD1, PADI3, DCC, SDK1, AOPEP, EPS8, WDR43, FOXP1, HDAC4, SPAG16, PGS1, FAM135B, PDE6A, DIS3L, ARFGEF3, PDZRN3, S100A12, C6orf89, LOXL2, TMEM248, CCDC85C, IFRD1, LAMB2, N4BP1, CRISPLD2, THY1, GSDMA, EML2, PPFIBP2, CISD1, CPLX2, FBRSL1, TENM4, SMG9, ERGIC1, SACK1F, UTP4, CEP85, NAPSA, WWOX, IFFO2, LMO7, LMO3, MYH9, FOXJ1, AGXT, IGF2BP3, ADCK2, GPR19, FBXW4, ATP1A2, SRCIN1, MEF2D, NPC1, USP38, CAMK1G, OR8G1, TTLL5, TM9SF4, KMT2A, ITPRIP, ATXN2, FBN3, CA5A, FMOD, TSPAN5, ATP13A1, EMP3, MMP20, BOC, SRSF2, WHAMM, CMTR1, HSPB7, OPCML, BRD3, KIF26B, SYT12, STK39, EYA3, LAMB1, LMTK3, PANK4, LTBP1, MGMT, SEMA6A, DNAJC5, FSTL4, ADAMTS2, CMTM6, SMIM3, LYPLA2, LRRFIP1, FAXC, ZMIZ1, TCEA3, KLHDC8A, ASPSCR1, PCLO, PPARGC1B, DYNC1LI2, S1PR3, MACC1, ETNK2, PGAP4, PLA2G3, KCNT1, TMEM132D, AGBL1, ITGA2, CAPN8, CA7, ALDOA, GPX6, EPAS1, RGS7, PPM1F, CACNA2D3, PXDN, PCED1B, AGK, GPR55, SIPA1L1, PAQR8, DPYSL3, IL2, CREB3L2, POR, RHOD, CDH22, WNT10A, SCGB2A2, MERTK, LNX1, MAP3K5, KCNA6, FKBP5, TMPRSS12, UXS1, PRSS55, TBC1D22B, MYO1E, AKNA, CELSR2, EXOC4, MLIP, FAM53B, SPATS2, BCL9L, KIF3B, IFNGR1, NEIL3, KCNN2, MYH4, GFOD1, NAALADL2, INTS3, WIPF1, BRSK1, STOX2, CCDC70, OVOL1, ZFHX4, TTF2, SLC27A3, STAG1, GPLD1, SST, PAK2, KCNK2, TUBGCP6, SPAG17, NHEJ1, SLC35F1, BAHCC1, CSRNP1, TNFRSF1B, FRMD6, SLC22A4, EFHD2, ACTR3, C8orf34, PELP1, AVL9, FNDC11, TINAGL1, AGO4, LCN6, TAFA5, SWAP70, LAMP3, ASPG, SNX25, SAMD12, ARHGAP10, TBC1D23, EPN3, GALNT9, RAB27A, STARD13, PLEKHA8, CDH11, TEAD1, UBE2Z, GMEB2, PREP, TRIM38, EZR, FURIN, PLEKHM3, UACA, WWC2, CLDN16, MTOR, NOTCH2, LHFPL6, GALNT2, UNKL, SH3PXD2B, TGFBI, ATP13A4
Column: 13148_2017_346_MOESM2_ESM.xlsx-Table_S1-GENE_SYMBOL
Caption: 6070 available probes in the TCGA database was confirmed as differentially methylated (Additional file **2**)  Methylation data analysis in our cohort of PTC samples and in the TCGA database. Legend. FGD functional genomic distribution, CHR chromosome, DMR differential methylation region, RDMR reprogramming-specific differentially methylated region, CDMR cancer-specific differentially methylated region, ND not described. (XLSX 928 kb)

Genes (82): BMAL1, TMEM154, NPR3, OVOL1, TRIM29, TTC39A, PXYLP1, GREB1, SEC14L2, LRP2, FBN1, WNT10A, LONRF2, CLMN, NOD1, PTGER4, LYNX1, ALKAL1, DCSTAMP, SGK1, SULT2B1, PLEKHA6, TPD52L1, SOCS2, ARHGAP24, SPECC1, CDSN, BHLHE41, SCD5, COL15A1, WSCD2, VWF, EBF3, SLC2A9, UNC5B, GTF2IRD1, TMEM71, CELF4, GRK5, ARHGDIB, KCNAB1, LIX1L, BST2, CXXC5, ETNK2, NOSTRIN, SUSD4, PDLIM4, CYSRT1, PC, KLK11, LCN12, RAB15, RUNX1T1, NFATC1, ABTB2, OPCML, EPN3, KIAA1217, KLK10, PRKG1, TMEM92, TMPRSS6, PRKCA, ADGRD1, TRIM22, CYP4B1, BNC1, JPH1, IFITM1, KLK6, PLCD3, ANKH, TACSTD2, FSTL3, TMEM79, KLK12, GJB3, PLCE1, NGEF, ITPR1, BNIPL
Column: 13148_2017_346_MOESM9_ESM.xlsx-Table_S7-GENE_SYMBOL
Caption: The comparison with TCGA database showed similar methylation and gene expression pattern in 2**9**  Integrative analysis between methylation and expression data according to the BRAF mutation. Legend. FGD functional genomic distribution, CHR chromosome, DMR differential methylation region, RDMR reprogramming-specific differentially methylated region, CDMR cancer-specific differentially methylated region, NA not available, NS not significant, FC fold change, FDR false discovery rate, R inverse correlation. (XLSX 39 kb)

Genes (309): ITGB8, PXYLP1, GJD3, UNC5B, PLEKHA6, CDSN, KDR, AGAP2, AUTS2, BRINP1, HLF, MT1F, PACSIN3, TMEM71, KLC3, SLC7A2, CBLN4, VIPR1, SPECC1, DCDC2, ETNK2, HGD, WSCD2, IGFALS, EDN3, FOXA2, BST2, NECTIN3, PTPRE, BMAL1, SGK2, ELMO1, STXBP5L, SMOC1, LYNX1, GJB4, SULT2B1, DSC2, PLA1A, NRG2, BANK1, ARHGAP24, EBF3, ANXA9, PIR, RAB7B, MLXIPL, AMACR, MT1G, TPD52L1, APBA2, SLC2A9, PRKACB, EPAS1, ECM1, TRIM36, PROS1, MARCHF1, CA4, LRP2, LAD1, SUSD5, VAV3, KLK7, C15orf62, RANBP17, LONRF2, MACROD2, EPOP, SLC10A4, ANKH, ADCY4, FOXD4, ADRB1, EPHA10, ADGRD1, RIMS2, XAF1, MCF2L, DNALI1, FAM43A, KLK13, KLK12, BDNF, TET1, ZNF730, FBLN5, A2M, GALNT10, NPPC, ITPR1, PALM3, HAS2, FNDC1, SEC14L2, SOCS1, EPPK1, LPL, ISM1, TMEM79, PDE8B, FBN1, SGK1, PC, APOL3, NFATC1, PNMA6A, SFTPA2, PLPP1, ERBB3, MYO1D, PLA2G5, ZNF676, PDGFD, SNAP25, CCDC80, DAPK2, DSG2, RASEF, BNC1, TIMD4, S100A14, WDR45, SHANK2, CBR3, RSPO4, EFCC1, FRMD4B, PRKG1, SUSD4, BTBD17, LIX1L, IGF1, CP, PLEKHG4, GBP4, ZC2HC1A, ANKRD29, BEGAIN, TTC39A, SRGAP3, ELF3, NME8, GJB3, SSX2IP, SLCO2A1, GNA14, REEP2, PODXL, ADAMTSL4, AFDN, PDLIM4, CHRM2, IRS2, NGEF, CXXC5, CGNL1, SOCS2, FRZB, GPR158, SEMA3D, TMEM92, POU2F3, ALKAL1, NFASC, NECTIN4, PLCE1, GIMAP1, PRKCA, RYR3, TMPRSS6, EPN3, IFITM3, TMEM88, MAP2, CPAP, CLMB, CHST7, GREM2, AR, ST3GAL6, RYR2, NOD1, FGF20, FSTL3, REEP1, KLK6, KLK11, OPCML, CEBPA, ABTB2, TRIM22, TLR2, LTBP1, FBXL16, ABCB1, ITM2A, C1orf226, GRAP, PASK, CYSRT1, KCNK1, PHLDA1, KIAA1217, TMEM98, IGBP1, KLK10, COL15A1, LEMD1, JPH1, CHRM3, CETP, BNIPL, DOCK10, PLCD3, PNMA2, NPW, ARHGDIB, LCN12, DOK7, SPARCL1, GREB1, PCSK2, EMCN, IL23A, TRIM29, GLS2, GGCT, PAK3, WNT10A, MET, OVOL1, GRK5, ARMCX3, CNMD, CACNA2D2, RUNX1T1, ADGRE5, SUSD2, PALM, SYNE1, CELF4, SLC14A1, TACSTD2, VWF, SCN4A, CYP4B1, PNPLA5, TAL1, AGTR1, MPP7, IFITM1, TMEM154, SYT13, RGCC, GRIA3, SOWAHA, CYP1B1, SPOCD1, CDH4, TRAF5, INPP5D, SULT1C2, CRHBP, SORCS1, B3GAT1, NFAM1, PPARG, NOVA1, NMU, CTNNAL1, FGF9, NOSTRIN, MYL4, CST6, NPR3, SGIP1, AQP4, PTGER4, SCD5, KCNK17, DCSTAMP, ASPHD1, ARFGEF3, GTF2IRD1, QRFPR, KCNAB1, MAOB, CDON, KRT80, C2CD4B, GNB4, EPB41L3, PARD6B, BHLHE41, PGGHG, CLMN, HPCA, SYT14, ADAMTS3, WIF1, HAS3, RAB15, AP3B2, PAPPA, ADGRF5, LIMS2, CTSF, TNFRSF11B
Column: 13148_2017_346_MOESM8_ESM.xlsx-Table_S6-GENE_SYMBOL
Caption: unveiled 333 altered transcripts in BRAF-mutated tumors (FDR <5% and FC >1.5) (Additional file **8**)  Expression data analysis in PTC versus NT samples and comparison with TCGA data according to the BRAF mutation. Legend. FC fold change, FDR false discovery rate. (XLSX 30 kb)

Genes (6): RDH5, FGF1, FGFR2, ERBB3, HMGA2, GABRB2
Column: 13148_2017_346_MOESM1_ESM.docx-2-Gene; 13148_2017_346_MOESM1_ESM.docx-3-Gene
Caption: Somatic point mutations of BRAF (codon 599), KRAS (codon **1**)  Material and methods. (DOCX 52 kb)

Paper: PMC5414166 (part 2 of 2)
